Paper: PMC9559247 (part 2 of 2)
Gene lists read by software from the paper's tables and supplementary files (Rummagene). Names were converted to human gene symbols, whatever the organism studied; row order is not kept.

Column: 12276_2022_866_MOESM2_ESM.xls-Supplementary_Table_6-Unnamed_9
Caption: A total of **1**  Supplementary information 1. Supplementary Tables
Genes (358): ABHD17A ACAP1 ACTB ACTG1 ADAM8 AKNA AKR7A2 ALOX5AP ANKRD13D ANKRD44 ANXA6 AOAH AP2M1 APOBEC3C APOBEC3G ARF1 ARHGAP4 ARHGAP45 ARHGAP9 ARHGDIA ARHGDIB ARHGEF1 ARID5A ARPC1B ARPC4 ARRDC2 ATF6B ATP1A1 ATP6V0D1 ATP6V0E2 AUP1 BBLN BCAP31 BCL7B BCL9L BEX4 BIN1 BRK1 BSG BTN3A2 C16orf54 C1orf56 CALR CAPN2 CAPNS1 CAPZB CCDC107 CCND3 CD3D CD3E CD53 CD6 CD74 CD8A CD8B CDC37 CDCA4 CDK13 CDK2AP2 CFAP20 CFL1 CHLSN CISD3 CLEC2D CLU CMTM3 CMTM5 CNN2 CNPY3 COMMD7 COPZ1 CORO1A COTL1 COX5A COX6A1 COX6B1 CSNK1G2 CSNK2B CST7 CSTB CTDNEP1 CTDSP1 CTSA CTSC CTSD CUTA CXCR3 CXCR4 CYBA CYBC1 CYCS DAD1 DAP DCXR DDX17 DEF6 DENND2D DGKZ DNAJB9 DNM2 DNPEP DUSP1 ECH1 EEF1A1 EEF2 EIF4H EIF5A ENO1 ERGIC3 ETHE1 EVL FBXW5 FCGR3A FCMR FCRL6 FERMT3 FKBP2 FKBP8 FLT3LG FMNL1 FXYD5 GABARAPL2 GDI2 GIMAP7 GLG1 GLIPR2 GNAI2 GNAS GPSM3 GRK2 GRK6 GSK3A GSTK1 GSTO1 GZMA GZMM H2AZ2 HCST HDAC10 HERPUD2 HLA-A HLA-B HLA-C HLA-DPA1 HLA-DQA1 HLA-DQB1 HLA-DRB1 HLA-E HLA-F HMGA1 HNRNPA0 HSPA5 ICAM3 IDH2 IDS IER5 IFITM1 IFITM2 IL16 IL2RG IL32 IL7R IRF1 ISCA2 ITGA2B ITGA5 ITGB2 ITGB7 ITPA JAKMIP1 JMJD6 JTB JUN JUNB JUND LAMP1 LAPTM5 LAT LBH LCK LDHA LIMD2 LPIN1 LSP1 LY9 MAD1L1 MARCHF2 MAZ MCL1 MCRIP1 ME2 MEAF6 MGAT1 MIF MLF2 MMP24OS MTDH MTERF4 MYADM MYDGF MYL12A MYL6 MYL9 MYO1F MYO1G NCK2 NCOR2 NDUFAF3 NDUFS7 NEDD8 NFKBIA NHERF1 NIPSNAP1 NRGN NSMCE1 NUCB1 OAZ1 ORAI1 OTUB1 OXA1L P4HB PABPC1 PARVG PCED1B PCSK7 PDIA3 PDLIM2 PER1 PF4 PFKP PFN1 PGAM1 PGGHG PKM PKN1 PLAAT4 PLEKHF1 PLK3 PLP2 PNPLA2 POLR2E POLR2L PPBP PPDPF PPIB PPP1CA PPP1R15A PPP1R18 PRELID1 PRF1 PRKCB PRKCSH PRR5 PRRC2A PSMB10 PSMF1 PTGER2 PTPN7 PYURF RAB1A RAC2 RAD23A RASAL3 RASSF1 RBM38 RBM6 RGCC RGS1 RGS10 RGS19 RHOG RHOH RHOT2 RNF167 RNF187 RPN2 RSRP1 S100A11 SASH3 SDHC SEC11C SELPLG SEPTIN1 SEPTIN9 SF3A2 SH2D2A SH3BGRL3 SH3KBP1 SHISA5 SIGIRR SIPA1 SKAP1 SLC2A3 SLC38A10 SMAD7 SMDT1 SNRPA SNRPN SNX3 SPARC SPN SQOR SRM SRP9 SRSF2 SSBP4 STN1 STOM STXBP2 SUMF2 SUN2 TAF10 TAGAP TAGLN2 TALDO1 TBC1D10C TBCB TBCC TECR TGFB1 TGIF1 TIMP1 TINF2 TLE5 TMED9 TMEM259 TMSB4X TNFRSF14 TNFSF12 TNIK TPI1 TRAPPC1 TRIM56 TSC22D3 TSC22D4 TTC39C UBAC2 UBALD2 UBE2L6 UBE2M UCP2 UNC13D UQCRC1 VAMP2 VAMP8 VASP VEGFB VPS51 VSIR XBP1 YPEL5 YWHAQ ZAP70 ZFP36 ZNF276 ZNF428 ZNF791 ZYX

Column: 12276_2022_866_MOESM2_ESM.xls-Supplementary_Table_6-Unnamed_10
Caption: A total of **1**  Supplementary information 1. Supplementary Tables
Genes (53): AMD1 ANP32E ANXA1 BZW1 CCDC59 CEBPB CEMIP2 CRYBG1 DDX24 DNAJB1 DNAJC8 DSTN EIF5B EPC1 EZR FAM107B FAM177A1 GCC2 GLS H1-2 H1-3 H1-4 H2AJ H3-3B H4C3 HBB HLA-DQA2 HMGB1 HNRNPH3 HSPE1 KLF2 LARP7 MBNL1 MT2A PARP8 PLCG2 PPP1CB PPP1R10 PTPN22 RAB8B RUNX3 SMAP2 SRRM1 SRSF3 SRSF5 SRSF7 SYAP1 SYNE1 TLE4 TOMM7 TRA2B TXNIP VPS26A

Column: 12276_2022_866_MOESM2_ESM.xls-Supplementary_Table_6-Unnamed_11
Caption: A total of **1**  Supplementary information 1. Supplementary Tables
Genes (302): ABHD14B ABHD17A ACAP1 ACTB AKR1B1 AKT1 ALYREF ANKRD36B ANKRD44 ANXA11 ANXA6 AP2M1 APOBEC3C ARF1 ARFGAP2 ARHGAP45 ARHGDIB ARHGEF1 ARID5A ARL2BP ARL4A ARL6IP4 ARL8A ARPC1B ARPC4 ASH1L ATF4 ATF6B ATP1A1 ATP2A3 ATP6V0E2 BBLN BHLHE40 BICDL1 BIN1 BSG C16orf54 CALM3 CANX CAP1 CAPZB CASK CBFB CCDC88C CCNDBP1 CCNY CD247 CD3E CD53 CD6 CD74 CD81 CDC37 CFAP20 CFL1 CHMP1B CLU CMTM3 CNN2 CNPY3 COMMD7 CORO1A CORO7 COX6A1 COX8A CSRNP1 CTDNEP1 CTSA CTSD CXCR3 CXCR4 DAD1 DAP DCAF5 DEF6 DEGS1 DENND1C DNAJB9 DNAJC1 DNM2 DPP7 DUS1L DUSP1 DYNLT1 ECH1 EDF1 EEF1A1 EEF2 EIF4A1 EIF4H EIF5A EPS15 ERGIC3 EVL F8A1 FKBP8 FLT3LG FMNL1 FXYD5 GABARAPL2 GAPDH GCHFR GIMAP7 GLIPR2 GNAI2 GNAS GNB1 GPSM3 GPX4 GRK2 GSTK1 GZMA GZMK H2AZ2 HEXA HLA-A HLA-B HLA-C HLA-DRB1 HLA-E HLA-F HNRNPA0 HOPX ICAM3 IDS IER2 IER5 IFITM1 IL16 IL27RA IL2RG IL32 IL7R IRF1 ITGB7 ITM2C JUN KHDC4 KIF5B KLHL24 LAMP1 LAPTM5 LAT LBH LCK LDLRAP1 LIMD2 LMNA LPIN1 LSP1 LTAP1 LY6E MAD1L1 MAP2K7 MAPK1IP1L MAPKAPK2 MAZ MCRIP1 MFNG MID1IP1 MIDN MIEN1 MIF MLF2 MMP24OS MRPL10 MRPL4 MRPS21 MRPS7 MTCH1 MTDH MTERF4 MTF2 MTMR9 MYADM MYBL1 MYDGF MYL12B MYL9 MYO1F NDUFB9 NDUFS5 NFE2L2 NFKB2 P2RY8 P4HB PABPC1 PAXX PBXIP1 PCSK7 PDCD4 PDIA3 PER1 PF4 PFN1 PGGHG PIK3IP1 PIM1 PKM PKN1 PLK3 PLP2 PMPCA POLR2G PPBP PPDPF PPP1CA PPP1R15A PPP3CA PPP6R1 PRKCB PRKCSH PRPF38B PSAP PSMB10 PSMF1 PTGER4 PTPN7 RAB11B RAB5C RAC2 RAD23A RBM15B RBM38 REX1BD RGCC RGS1 RGS14 RHOA RHOC RIC8A RNF126 RNF166 RNPEPL1 RPN2 RRP7A S100A11 S1PR1 SDHB SDHC SEC63 SEPTIN1 SERF2 SF3A2 SH3BGRL3 SIGIRR SIPA1 SIRAL2 SKAP1 SLC25A39 SLC25A6 SMAD7 SNRPA SNRPB SNX3 SPOCK2 SRP68 SRP72 SRP9 STK24 STT3B STXBP2 SUN2 SYTL1 TAF10 TAGAP TAGLN2 TBC1D10C TBCB TECR TGFB1 TGIF1 TIMP1 TLE5 TMED10 TMED2 TMEM109 TMEM243 TMEM259 TMSB4X TNFRSF25 TNIP1 TPI1 TRABD TSC22D3 TSC22D4 TUBA1B TUBB TZMP1 UBE2G2 UBE2N UBXN4 USF2 VAMP2 VPS28 VPS51 WIPF1 XBP1 YPEL3 YPEL5 ZFP36 ZNF428

Column: 12276_2022_866_MOESM2_ESM.xls-Supplementary_Table_6-Unnamed_12
Caption: A total of **1**  Supplementary information 1. Supplementary Tables
Genes (305): ACIN1 ACTR2 ADD3 ADGRG1 ADSS2 AIMP1 AMD1 ANKRD12 ANKRD28 ANKRD49 ANP32E ARL6IP5 ARRDC3 ATF7IP ATP5ME ATP8A1 ATXN7L3B AZIN1 BCL2L11 BLTP1 BRD1 BRD7 BROX BTG1 BZW1 CALM1 CAMLG CAPZA1 CBX3 CCDC59 CCDC6 CCL3 CCL3L1 CCL4 CCL4L2 CCNK CD63 CDC14A CDC42 CDC42SE2 CEBPB CEBPZ CELF2 CEMIP2 CENPC CEP78 CFAP97 CHD2 CIRSR CLASP1 CLEC2B CLK1 CNOT1 CNOT6L COMMD2 COPA CSNK1G3 CTDSPL2 CYTIP DDX1 DDX18 DDX24 DDX27 DDX3Y DDX6 DEK DNAJB1 DNAJB14 DNAJC8 DSTN DYNC1H1 EAPP EID1 ELF1 EMB EPG5 ERAP2 ERBIN ESCO1 ETS1 F2R FAM107B FAM133B FGL2 FKBP5 FRG1 FXR1 FYN G2E3 G3BP1 GBP5 GLS GNA13 GNLY GPATCH2L GPATCH8 GPBP1 GPR174 GSAP GTF3C1 H1-10 H1-2 H1-3 H1-4 H2AC20 H3-3B H4C3 HAVCR2 HELZ HEXIM1 HIF1A HIPK2 HLA-DQA2 HLA-DRB5 HMGB1 HMGB2 HNRNPC HNRNPH3 HNRNPU HP1BP3 HSP90AA1 ID2 IFI16 IK IKZF1 IKZF3 IL6ST INO80D IP6K1 IPCEF1 IQGAP1 ITCH ITGA4 ITGAX ITGB1 ITM2A JARID2 KDELR2 KIF2A KLF2 KLRD1 KMT2C LCOR LCP1 LEPROTL1 LNPEP LYN LYST MAF MAP3K8 MAPK1 MBNL1 MCTP2 MECP2 MED17 MED23 MGAT4A MIER1 MOB1A MON2 MRPL1 MSN MT1X MT2A MTSS1 NCKAP1L NCOA7 NDUFA12 NDUFA5 NECAP1 NFIL3 NPIPB5 NSF NUCKS1 NUCLEOLIN NUFIP2 NUP58 PARP14 PARP15 PARP8 PDE4D PDGFD PDS5B PGGT1B PIK3R1 PJA2 PLCG2 PLEK PNRC1 POLR2B POU2F1 PPIL2 PPM1L PPP1CB PPP1R10 PRDM1 PRKACB PRP4K PRPF40A PRSS23 PSMB1 PTBP3 PTGDS PTGES3 PTMS PTPN22 PTPRA PTPRC PYHIN1 RAB5IF RAB8B RANBP2 RAP2A RASA2 RB1CC1 RBM39 RBX1 RESF1 RIOK3 RNF19A RNMT RO60 RPAP2 RPF1 RUNX3 RWDD1 S100A9 SAMD3 SAMD9 SAT1 SCFD1 SDCBP SEC62 SEPTIN7 SERPINB1 SERPINB6 SERPINB9 SF3B1 SHOC2 SLAIN2 SLC20A1 SLC38A1 SLFN13 SLFN5 SMAP2 SMARCA2 SMARCE1 SMC3 SMCHD1 SMG1 SNRK SNRNP27 SNRPE SON SP100 SPPL2A SRRM1 SRSF10 SRSF3 SRSF5 SSBP1 STAG2 STAT1 STAT3 STK4 SUPT16H SYAP1 SYNE1 SYTL3 TANK TAX1BP1 TCEA1 TENT5A TFAM THOC1 TIPARP TLE4 TNRC6B TOMM7 TPM3 TRA2B TRIP12 TWF1 TXNIP U2SURP UBXN7 USP15 USP16 VPS13C VPS26A XCL2 XPO1 XPO6 XRN1 YES1 YME1L1 ZBED4 ZBTB1 ZBTB38 ZEB2 ZFP36L1 ZFP36L2 ZNF292 ZNF326 ZNF644

Column: 12276_2022_866_MOESM2_ESM.xls-Supplementary_Table_6-Unnamed_13
Caption: A total of **1**  Supplementary information 1. Supplementary Tables
Genes (346): ABHD14B ACAP1 ACTB ADAM8 AKNA ALYREF ANKRD13D AP2M1 APMAP APOBEC3C APOBEC3G ARF1 ARHGAP4 ARHGAP45 ARHGAP9 ARHGDIA ARHGDIB ARHGEF1 ARL4A ARL4C ARPC1B ARPC4 ARRDC1 ARRDC2 ATP2A3 ATP5MC2 ATP6V0E2 BBLN BCL7B BHLHE40 BIN1 BIRC3 BRD4 BRK1 BSG BTG2 BTN3A2 C16orf54 C1orf56 CALM3 CAPN1 CAPNS1 CAPZB CCM2 CCND3 CCNI CD300A CD37 CD3E CD44 CD53 CD69 CD7 CD74 CD8A CDC25B CDK2AP2 CFAP20 CFL1 CHLSN CHMP4A CLIC3 CLK3 CLU COMMD7 CORO1A COX5A COX6A1 COX8A CREBZF CRIP1 CSNK2B CSRNP1 CST7 CSTB CTDNEP1 CTSA CTSD CXCR3 CXCR4 DAP DAP3 DEF6 DEGS1 DNAJB9 DNAJC1 DNAJC4 DRAP1 DUSP1 DUSP2 ECH1 EDF1 EEF1A1 EEF2 EIF3H EIF3L EIF5A EMD ERGIC3 ERN1 ERP29 EVL FCER1G FCGR3A FCMR FGR FKBP8 FLOT1 FMNL1 FOS FOSB FXYD5 GABARAPL2 GATA3 GCHFR GHITM GNAI2 GNAS GPAA1 GPSM3 GRK2 GRK6 GSK3A GSTK1 GZMA HAX1 HBA1 HBA2 HBB HIGD2A HLA-B HLA-C HLA-DQB1 HLA-DRB1 HLA-E HLA-F HNRNPA0 HNRNPA1 HOPX HPCAL1 HSD17B11 HSPB1 ICAM1 ICAM3 IDS IER2 IER3 IER5 IFITM1 IFITM2 IFITM3 IFRD1 IL27RA IL7R IMPDH2 IRF1 IRF9 ITGA5 ITGB2 ITGB7 JMJD6 JUN JUNB JUND KDM6B KIR2DL1 KIR2DL3 KIR2DL4 KLF10 LAMP1 LAPTM5 LAT LAT2 LCK LDHA LDHB LIMD2 LMNA LSP1 MAF1 MAFF MAP7D1 MARCHF2 MATK MAZ MCL1 MCM7 MED19 MFNG MIDN MIEN1 MIF MLF2 MMP24OS MYADM MYDGF MYL9 N4BP3 NAPA NCK2 NCOR2 NDUFS7 NEDD8 NFKB2 NFKBIA NFKBIB NFKBIZ NHERF1 NHP2 NR4A2 NRGN NUCB1 NUCB2 NXT1 OS9 P2RY8 P4HB PABPC1 PATL2 PBXIP1 PF4 PFKL PFKP PFN1 PGAM1 PGGHG PIM1 PIN1 PKM PLAAT4 PLEKHF1 PLP2 PMAIP1 PNPLA2 POLR2E POLR2G PPBP PPDPF PPP1CA PPP1R11 PPP1R14B PPP1R15A PPP1R18 PRF1 PRKCSH PRR5 PSMB10 PTPN7 RAB11B RAB29 RAB5C RAC2 RACK1 RAD23A RALGDS RALY RARA RASAL3 RASSF1 RBM38 RGCC RGS1 RGS14 RHOC RHOF RHOG RNF126 RNPEPL1 RPN2 RSRP1 S100A11 S1PR4 SDF4 SELENOW SELL SELPLG SEPTIN1 SEPTIN9 SERP1 SERTAD1 SF3A2 SH2D2A SH3BGRL3 SIGIRR SIPA1 SLC25A11 SLC25A39 SLC25A6 SLC35E1 SLC38A10 SMAD7 SNRPA SPN SRP9 SRSF2 SSR2 SSR4 STING1 STXBP2 SUN2 SYTL1 TAF10 TAGAP TAGLN2 TGFB1 TIMP1 TMED9 TMEM109 TMEM14B TMEM259 TNFAIP3 TNFSF12 TOMM22 TPI1 TPST2 TRABD TRIM56 TSC22D3 TSC22D4 TTC38 TUBA1A TUBA1C TUBA4A TUBB TYROBP UBALD2 UBE2I UBE2L6 UBE2R2 UBE2S UQCRC1 USF2 VAMP2 VIM VPS28 WAS WBP2 XBP1 YPEL3 YPEL5 YWHAQ ZAP70 ZC3H12A ZFP36 ZNF276 ZYX

Column: 12276_2022_866_MOESM2_ESM.xls-Supplementary_Table_6-Unnamed_14
Caption: A total of **1**  Supplementary information 1. Supplementary Tables
Genes (436): ABCA1 ACSL1 ACSL4 ACTR2 ACTR3 ADAM10 ADAM17 ADAMTS2 AGFG1 AHCTF1 AHNAK AHR ALCAM ALDH1A1 AMD1 ANAPC16 ANKLE2 ANKRD12 ANKRD28 ANP32A ANXA1 ANXA5 AP3B1 APOBEC3A ARAP2 AREG ARL4A ARPC5 ARRDC3 ARRDC4 ASPH ATP13A3 ATP2B1 ATP5F1E AZIN1 B3GNT5 BACH1 BCAT1 BCLAF1 BLTP1 BLTP3B BNIP2 BOD1L1 BRAF BTG1 BTG3 BZW1 C3AR1 C5AR1 C6orf62 CALM1 CALM2 CAPZA1 CAPZA2 CAST CCDC186 CCDC71L CCDC82 CCDC88A CCNK CD163 CD302 CD44 CD46 CD63 CDC50A CEBPB CEBPD CELF2 CENPC CEP350 CHD2 CHD4 CLEC12A CLEC7A CLIC4 CLINT1 CLTC CMTM6 COXFA4L3 CPD CPEB4 CSGALNACT2 CSNK1A1 CTBS CTSL CXCL2 CXCL3 CYB5R4 CYLD DAAM2 DBI DCP2 DDIT4 DDX24 DDX3X DDX5 DDX6 DDX60L DEK DIAPH2 DIPK2A DMXL2 DNAJB14 DNAJB6 DNTTIP2 DOCK2 DPYD DRAM1 DUSP6 DYNC1H1 DYRK1A E2F3 EAPP EGLN1 EGR3 EHD1 EIF1AX EIF2AK2 EIF5 ELF1 ENPP4 EPSTI1 ERBIN EREG ERO1A ETF1 ETS2 EVI2B FAM204A FAM91A1 FGL2 FKBP5 FLT3 FMN1 FN1 FOS FOXN2 FOXO3 FOXP1 FUS GADD45A GADD45B GALNT1 GASK1B GBP2 GGNBP2 GLUL GNA13 GOLGB1 H1-0 H1-10 H1-3 H1-4 H2AC20 H3-3B HAPSTR1 HBB HCLS1 HDAC9 HIF1A HMGB1 HMGB2 HMOX1 HNMT HNRNPA2B1 HNRNPA3 HNRNPC HNRNPDL HNRNPH3 HNRNPU HP1BP3 HSD17B4 ID2 IDI1 IER5 IFI16 IFI27 IFI44 IFI44L IFIT3 IFITM2 IFITM3 IFNGR1 IFNGR2 IGF2R IK IL13RA1 IL1R2 IL6ST INO80D IQGAP1 IRAK3 IRF2BP2 IRS2 ISG15 ISG20 ITGB1 JAK2 JARID2 JDP2 JMJD1C KCTD12 KDM7A KLF10 KLF2 KLF3 KLF6 KLF7 KLF9 KMT2E KRR1 LBR LCOR LCP1 LHFPL2 LIPA LRRK2 LYPLA1 MACF1 MACROH2A1 MAFB MAML2 MAN2A1 MAP1LC3B MAP3K2 MAP3K8 MARCKS MBNL1 MDM2 MED13L MEF2A MFGE8 MFSD1 MIER1 MOB1A MSN MTMR6 MTSS1 MX1 NAMPT NCKAP1L NDUFA5 NDUFB1 NFAT5 NFIL3 NFKB1 NIPSNAP2 NRIP1 NSA2 NUP58 OGFRL1 ORMDL1 OSBPL8 OTULINL OXSR1 P2RY1 PAFAH1B2 PAK2 PARP14 PCBP1 PCM1 PELI1 PGK1 PHC2 PHLDA1 PICALM PIK3AP1 PIK3R1 PJA2 PLCG2 PLEK PLEKHF2 PLIN2 PLXDC2 PLXNC1 PNPLA8 PPIP5K2 PPP1CB PPP1R10 PPP2R5C PPP4R3A PREX1 PRKAG2 PRKDC PRNP PSTPIP2 PTBP2 PTBP3 PTEN PTGER4 PTGES3 PTMA PTP4A1 PTPRC PTPRJ PTX3 QKI RAB8B RAD21 RANBP2 RAP1B RAP2B RASSF2 RB1CC1 RBM39 RBP7 RBPJ RC3H1 REL RESF1 REST RGCC RHOB RHOQ RIN2 RIOK3 RIPOR2 RNASE1 RNASE6 RNF13 RNF144B RNF145 RNF213 ROCK1 S100A10 S100A9 SAMD9 SAMSN1 SAP30 SAT1 SCAF11 SCARB2 SCFD1 SCP2 SDC4 SDCBP SERINC1 SF3B1 SFPQ SH3BP5 SH3GLB1 SHOC2 SHTN1 SIPA1L1 SLC16A6 SLC25A36 SLC36A4 SLC39A8 SLC6A6 SLC8A1 SMCHD1 SNX10 SNX18 SNX9 SOD2 SON SOX4 SPAG9 SPPL2A SPRY2 SPTBN1 SPTLC2 SQLE SREK1 SRGAP1 SRGN SRSF10 SRSF3 SRSF5 STAG2 STEAP4 STK17B STK4 SYAP1 SYNCRIP TACC1 TCEA1 TENT5A THBD THBS1 TLE3 TLE4 TLR2 TLR4 TM9SF3 TMEM123 TMEM167A TMEM170B TMIGD3 TMOD3 TMT1A TNFAIP8 TOMM7 TOP1 TOP2B TPST1 TRA2B TRAM1 TSC22D3 TUBA1A TUT7 TXN TXNIP UBE2B UBL3 UPP1 USP12 USP15 USP3 UTRN VAPA VAV3 VDAC1 VPS13C VSIG4 WDFY2 WDR26 WTAP XAF1 YBX1 YBX3 YPEL5 YWHAZ ZBTB16 ZCCHC2 ZDHHC20 ZEB2 ZFAND6 ZFP36L1 ZFP36L2 ZMAT2 ZMYM2 ZNF217 ZNF281 ZNF326

Column: 12276_2022_866_MOESM2_ESM.xls-Supplementary_Table_6-Unnamed_15
Caption: A total of **1**  Supplementary information 1. Supplementary Tables
Genes (409): ACAP1 ACRBP ACTB ACTG1 ADAM8 ADISSP ADPGK AGTRAP AKNA ALKBH7 AMPD2 ANAPC11 ANKRD13D ANXA6 AP2M1 AP2S1 APOBR ARAP1 ARHGAP4 ARHGAP9 ARHGDIB ARHGEF1 ARID3A ARL5B ARL6IP4 ARPC1B ARPC4 ASGR2 ATF4 ATP1A1 ATP2A3 ATP5MC2 ATP6V0D1 AUP1 BANF1 BBLN BCL3 BEX3 BHLHE40 BLOC1S1 BRD4 BSG BTG2 C19orf38 CALM3 CAPG CAPZB CARD16 CARS2 CAVIN2 CCDC88B CCL3 CCL5 CCND3 CCRL2 CD14 CD151 CD300A CD300LF CD36 CD37 CD4 CD48 CD52 CD68 CD74 CD9 CDA CDK5RAP3 CDKN1A CDKN2D CFL1 CFP CIB1 CLEC1B CLIC1 CLU CMTM5 CNN2 CNPY3 COMT COPE CORO1A COTL1 COX4I1 COX5A COX6A1 COX6B1 COX8A CR1 CSK CSNK2B CST7 CTDNEP1 CTSA CTSC CTSD CTSH CTSZ CYBC1 CYP27A1 DAD1 DAP DDIT3 DGKZ DHRS4L2 DNASE2 DOK3 DRAP1 DUSP2 DYSF ECH1 EDF1 EEF2 EGR1 EHBP1L1 EIF1 EIF3F EIF5A ELOB ERGIC3 ERP29 ETHE1 F13A1 FAAP20 FAM53C FAM89B FCER1G FCGR1A FCN1 FERMT3 FGR FHL3 FKBP8 FLNA FLOT1 FMNL1 FOLR3 FRAT2 FXYD5 FYN GAPDH GDI2 GNAI2 GNAS GNG11 GP9 GPR35 GPSM3 GPX4 GRAP2 GRINA GRK2 GRN GSTP1 GYG1 H2AZ2 HBA1 HBA2 HCK HK3 HLA-DRB1 HLA-E HP HRH2 ICAM3 IER2 IER3 IFI30 IL1B ILK IMPDH1 IRF1 ITGA2B ITGAL JAML JMJD6 JUN JUNB KCNE3 KDM6B KIAA0930 LAMTOR1 LAMTOR4 LAPTM5 LCP2 LDLR LGALS1 LGALS2 LILRA5 LILRB3 LIMD2 LIMK2 LITAF LRPAP1 LSP1 LTAP1 LY86 MAFG MAP3K3 MARCHF2 MARCKSL1 MBOAT7 MCEMP1 METTL26 MIEN1 MIIP MMP24OS MNT MPIG6B MRPL23 MRPL41 MSRB1 MT1F MT1X MTHFR MTURN MYDGF MYL6 MYL9 MYO1F MYO1G MYO9B MZT2B NAA38 NADK NAP1L1 NAPA NAPRT NBEAL2 NCF1 NCF2 NDUFAF3 NDUFB9 NDUFS7 NEDD8 NFAM1 NFE2L2 NFKB2 NFKBIA NFKBID NFKBIZ NICOL1 NKG7 NLRP12 NME4 NRG1 NRGN NSMCE1 NUCB1 NUP214 NXF3 OAZ1 OAZ2 OSCAR OSER1 OSM P4HB PABPC1 PARVB PARVG PDLIM1 PDLIM7 PF4 PF4V1 PFN1 PGAM1 PGD PGLS PHACTR1 PILRA PIM3 PKM PKN1 PLAC8 PLAGL2 PLAUR PLK3 PLP2 PNPLA2 POLR2E POLR2G POU2F2 PPBP PPDPF PPIB PPIF PPM1M PPP1CA PPP1R15A PRAM1 PRDX5 PRELID1 PRKAR2B PRKCD PRKCSH PSMB10 PSMB3 PSMB4 PSTPIP1 PTGS1 PTGS2 PTPN18 PTPN7 PTPRE PYCARD PYGL RAB11B RAB20 RABAC1 RAC2 RAD23A RARA RASGRP2 RASGRP4 RFLNB RFXANK RGS10 RHOG RNF149 RNPEPL1 RUNX3 RXRA S100P S1PR4 SASH3 SAT2 SCAND1 SELENOW SERF2 SERPINA1 SF3A2 SH3BGRL3 SH3BP1 SHKBP1 SIGIRR SIPA1 SLC11A1 SLC16A3 SLC25A6 SLC39A3 SLC3A2 SMARCD3 SNCA SNRNP70 SPARC SPI1 SPINT2 SQOR SQSTM1 SSR2 SSR4 STX10 STXBP2 SULT1A1 SYNGR2 TAF10 TAGLN2 TAPBP TCIRG1 TESC TGFB1 TGFBI THEMIS2 TIMP1 TKT TMEM176A TMEM176B TMEM205 TMEM259 TMEM40 TMSB10 TNF TNFAIP2 TNFAIP6 TNFRSF14 TOM1 TP53INP2 TPI1 TPM1 TRABD TRAF3IP3 TRAPPC1 TREML1 TRIM38 TRIR TRMT112 TSC22D4 TUBA1B TUBB1 TWF2 TYMP TYROBP UBALD2 UBE2R2 UBXN1 UBXN11 VAMP8 VNN2 VPS28 VSIR VSTM1 WAS WDR83OS WSB1 YIF1B YPEL3 ZFP36 ZYX

Column: 12276_2022_866_MOESM2_ESM.xls-Supplementary_Table_6-Unnamed_16
Caption: A total of **1**  Supplementary information 1. Supplementary Tables
Genes (63): ACSL1 ADM AGFG1 AHNAK AHR APLP2 APOBEC3A ARPC5 ARRDC3 ATP5F1E BZW1 CALM1 CCDC88A CD163 DDIT4 DEK DUSP1 ETS2 FKBP5 FOS FUS GRN H1-4 HBB HNRNPA2B1 HNRNPA3 HNRNPC HNRNPU ID2 IFI27 IFI44L IFNGR2 IL13RA1 IL1R2 IQGAP1 IRF2BP2 KCTD12 KLF10 KLF7 LCP1 LGALS3 LYZ MAP3K8 PCBP1 PELI1 PLAC8 PTBP3 RBM39 RETN RIN2 RNASE1 S100A6 S100A8 S100A9 SIRPA SRSF3 THBS1 TMEM123 TXN TXNIP VSIG4 YBX3 ZFP36L1

Column: 12276_2022_866_MOESM2_ESM.xls-Supplementary_Table_6-Unnamed_17
Caption: A total of **1**  Supplementary information 1. Supplementary Tables
Genes (128): ABI3 ARHGEF1 ARL6IP4 ARPC1B ARPC4 ASAH1 ATOSB ATP5MC2 BSG C19orf38 CCM2 CCRL2 CD151 CD37 CD48 CD52 CD68 CD74 CDH23 CDKN1C CFD CFL1 CHCHD10 CMTM5 CORO1A COTL1 COX8A CSF1R CST3 CTSC CYBC1 DPEP2 DUSP2 ECH1 EEF1A1 EEF2 EIF1 ERGIC3 EVL FAM110A FCER1G FCGR3A FKBP8 FMNL1 FXYD5 GNAI2 GNG11 GPSM3 GSTK1 GSTP1 HES4 HIGD2A HK3 HLA-B HLA-DPA1 HLA-DQB1 HLA-E IFITM1 IFITM2 IFITM3 ITGA2B ITGAX JPT1 KIF22 LAMTOR4 LFNG LILRA5 LIMD2 LSP1 LST1 METRNL MIIP MMP24OS MS4A7 MYL6 MYL9 NDUFAF3 NDUFS7 NRGN NXF3 PECAM1 PER1 PF4 PFN1 PILRA PIN1 PPBP PPDPF PRR13 PTP4A3 RENBP RHOC RHOG RNASET2 RNPEP RUNX3 S1PR4 SERF2 SERPINA1 SF3A2 SLC16A3 SLC25A5 SLC25A6 SMIM7 SPI1 STXBP2 SYTL1 TAF10 TBCB TGFB1 TIMP1 TMC6 TMEM176A TMEM176B TNFRSF1B TPI1 TREML1 TSC22D3 TSC22D4 TSTD1 TUBA4A TYROBP VAMP2 VMO1 VSIR ZFP36 ZNF385A ZYX

Column: 12276_2022_866_MOESM2_ESM.xls-Supplementary_Table_7-Unnamed_1
Caption: A total of **1**  Supplementary information 1. Supplementary Tables
Genes (365): ABTB1 ACAP2 ACSL1 ACTN1 ADAM8 ADAR ADGRE2 ADGRE5 ADM AIF1 ALDH1A1 ANKRD13A ANKRD44 ANP32A APOBEC3A APOL6 AQP9 ARHGAP26 ARHGAP9 ARLN ARRB2 ATG16L2 ATP5F1E ATP6V0E1 B2M B3GNT5 BASP1 BCL2A1 BCL3 BID BTG1 BTG2 C3AR1 C5AR1 CAP1 CARD16 CASP4 CCL3 CCNL1 CCR1 CD300E CD300LF CD37 CD44 CD46 CD53 CD55 CD83 CD93 CDC42EP3 CDKN2D CEBPB CEBPD CFLAR CHMP2B CIRSR CKLF CLEC12A CLEC2B CLEC4A CLEC4E CMTM2 CNBP CNN2 CPPED1 CPQ CREBRF CSF2RB CSF3R CSRNP1 CTBS CTSS CX3CR1 CXCL16 CXCL8 CXCR4 CYP27A1 CYSTM1 CYTH4 CYTIP DAZAP2 DDIT3 DDX17 DDX24 DDX3X DDX5 DEDD2 DMXL2 DNAJA1 DSC2 DUSP1 DUSP6 DYNLL1 EGLN1 EGR1 EGR3 EHBP1L1 EIF1AY EIF5 EML4 EMP3 EP300 FCER1G FCGR1A FCGR2A FCGR3A FFAR2 FGL2 FOS FOSB FPR1 FTH1 FTL FYB1 G0S2 GADD45B GBP1 GBP2 GBP4 GBP5 GCA GIMAP4 GK GLUL GNAI3 GPCPD1 GPSM3 GTF2I H2AC6 H3-3A H3-3B HBA1 HBA2 HBB HBEGF HCK HERPUD1 HIF1A HLA-B HLA-C HLA-DMB HLA-DQB1 HLA-DRA HRH2 HSPA1A ICAM1 ICAM3 IDI1 IER2 IER3 IER5 IFI44L IFIT2 IFIT3 IFITM2 IFITM3 IGSF6 IL1B IL2RG IL4R IQGAP1 IRF1 IRF2BP2 IRS2 ISG15 ISG20 ITGAX ITM2B JAK1 JAK2 JAML JMJD1C JUN JUNB JUND KDM6B KLF10 KLF2 KLF4 KLF6 LAP3 LCP1 LCP2 LILRB3 LIMK2 LITAF LPCAT2 LRG1 LRRC25 LRRFIP1 LRRK2 LSP1 LST1 LTB LYN LYST MAFB MAFF MAP1LC3B MAP2K3 MARCKS MBP MCL1 MGAM MNDA MPEG1 MSRB1 MX1 MX2 MXD1 MYL12A MYL12B NABP1 NADK NAGK NAMPT NCF1 NCF2 NCF4 NCOA1 NFIL3 NFKBIA NFKBIZ NHERF1 NIBAN1 NINJ1 NLRP3 NOP10 NUMB NXT1 OSBPL8 OTUD1 P2RY13 PAK1 PAK2 PARP14 PARP9 PCBP1 PDE4B PELI1 PF4 PFKFB3 PHACTR1 PIK3AP1 PIM1 PLAAT4 PLAUR PLEK PLK3 PLSCR1 PLXNC1 PNPLA8 PNRC1 POU2F2 PPBP PPP1R15A PPP1R18 PRMT2IP PROK2 PSMB9 PSME1 PSME2 PSTPIP2 PTGS2 PTPRC PTPRE PTTG1IP PYGL R3HDM4 RAB11FIP1 RAB20 RASSF3 RASSF5 RBMS1 RESF1 RGS2 RHOB RHOQ RIPOR2 RNF13 RNF141 RNF149 RNF19B RNF213 S100A11 S100A4 S100A6 S100P SAMD9 SAMD9L SAT1 SDCBP SEC14L1 SECTM1 SEMA4D SERPINB9 SF1 SGK1 SLC15A4 SLC25A37 SLC2A3 SMAP2 SMCHD1 SMCO4 SNX10 SOCS3 SOD2 SORL1 SP110 SQSTM1 SRGN STAT1 STAT2 STEAP4 STK10 STK17B STK4 STX11 STXBP2 SYNE1 TAGAP TAGLN2 TAP1 TAX1BP1 TGFBR2 THBD TLE3 TLR1 TLR8 TMEM123 TMEM154 TNFAIP2 TNFAIP3 TNFRSF1B TNFSF10 TNFSF13B TREM1 TRIB1 TRIM22 TSC22D3 TSEN34 TUBA1A TXNIP TYMP TYROBP UBE2B UBE2D1 UBE2D3 UBE2J1 UBE2L6 UBE2R2 UBL5 VAMP2 VAMP5 VASP VMP1 VNN2 WARS1 WIPF1 XAF1 XPO6 YPEL3 YPEL5 ZFP36 ZFP36L1

Column: 12276_2022_866_MOESM2_ESM.xls-Supplementary_Table_7-Unnamed_2
Caption: A total of **1**  Supplementary information 1. Supplementary Tables
Genes (95): ANXA1 ANXA2 ARL4A ATP5ME ATP5PO BST2 CALR CANX CAPNS1 CD163 CLTC CNIH4 COX6C COX7A2 COX8A DCXR DGUOK DYNLL1 ECH1 EIF2S2 EIF3K ENO1 ERH FKBP5 GGH GSTP1 H1-3 H2AJ H2AZ2 HMGB2 HMGB3 HMGN1 HMGN2 HNRNPAB HSP90B1 ID1 IDH1 IFI27 IFI6 IGFBP7 IL1R2 IRAK3 KCTD12 KLF10 LAMTOR2 LDHA LGALS1 MGST3 MICOS10 MNDA MPO MS4A4A MS4A6A MTDH MYDGF MZT2B NDUFA13 NDUFA3 NDUFAB1 NDUFB11 NDUFB7 NDUFS5 NKG7 NUCKS1 NUDT1 OSTC PAG1 PDIA3 PDIA6 PER1 PHPT1 PLAC8 PPIA PPIB PRDX1 PSMA7 RBM3 RETN RHOT1 RNASE2 RPN2 S100A10 S100A8 S100A9 SAP30 SELENOW SEM1 SMARCA2 TMEM167A TMSB10 TRAPPC2L TROAP TSC22D3 VAMP8 YWHAE

Column: 12276_2022_866_MOESM2_ESM.xls-Supplementary_Table_7-Unnamed_3
Caption: A total of **1**  Supplementary information 1. Supplementary Tables
Genes (109): ABTB1 ADAM8 AQP9 ARPC1B B2M BCL2A1 BTG2 CAVIN2 CCL5 CD37 CD9 CDC42EP3 CEBPB CMTM2 CMTM5 CNN2 CSF3R CSK CXCL8 CYP1B1 CYP27A1 EIF1 EMP3 EVI2B FCGR2A FCGR3B FTH1 FTL GBP2 GNAS GNG11 GP9 GPSM3 GPX4 H3-3A HBA1 HBA2 HBB HBD HBG2 HIC1 HIF1A HLA-C HLA-E HSD17B11 HSPA6 ICAM1 ICAM3 IFNGR2 IRF1 ITGA2B ITGAX ITGB1 ITM2B JUND LITAF LPAR6 LSP1 MBP MGAT4B MXD1 MYL9 NAMPT NCF1 NINJ1 NRGN ORAI2 PF4 PLEK PLEKHO1 PPBP PPIF PPP1R15A PRKAR2B PTPRE PVALB RBP7 RESF1 RGS10 SAT1 SDCBP SEMA6B SERPINB2 SH3BGRL3 SH3BP2 SLC11A1 SLC25A37 SNX18 SOD2 SPARC SQSTM1 SRGN STAT1 TAGLN2 TGFB1 TIMP1 TIPARP TKT TLN1 TMSB4X TNFAIP2 TNFRSF1B TPT1 TREML1 TUBA1A TYMP TYROBP VNN2 ZFP36L1
